Paper: PMC7969987
Gene lists read by software from the paper's tables and supplementary files (Rummagene). Names were converted to human gene symbols, whatever the organism studied; row order is not kept.

Column: fonc-11-637193.nxml--Primers
Caption: LIN5218S rRNAFOXM1MYBL2CCNB2AURKALIN9KIF23E2F1DYRK1APCNAMCM2
Genes (11): AURKA, CCNB2, DYRK1A, E2F1, FOXM1, KIF23, LIN52, LIN9, MCM2, MYBL2, PCNA
